Source: Rummagene, which extracts columns of genes from supplementary tables. Genes are given as human symbols even where the study used another organism, and not in the table's order.

Genes (1622): AAMP, AASDHPPT, ABCA5, ABCF3, ABHD11, ABHD16B, ABHD17B, ABI1, ABT1, ACAP2, ACBD5, ACER3, ACKR3, ACLY, ACSS2, ACTA2, ACTL7B, ACTN4, ACTR1A, ACTR2, ACTR3, ACTR3B, ACVR2A, ADAM17, ADAR, ADGRE2, ADGRE5, ADIG, ADIPOR2, ADSS2, AEBP2, AFF1, AFG1L, AFG2B, AFTPH, AGBL2, AGO3, AGPAT1, AGTRAP, AHNAK, AHSA1, AIDA, AIMP1, AKAP10, AKAP8L, AKNA, ALCAM, ALDH16A1, ALDH9A1, ALDOA, ALG10, ALG10B, ALKBH7, ALOX5, ALS2, AMD1, ANAPC7, ANKHD1-EIF4EBP3, ANKRD17, ANKRD30BL, ANP32A, ANPEP, ANTXR2, ANXA1, ANXA2, AP2B1, AP2S1, AP3B1, AP3M1, AP5M1, APAF1, APC, APH1A, APLP2, APMAP, APOBR, APTX, ARAP1, ARF1, ARF3, ARF4, ARFGEF2, ARHGAP1, ARHGAP30, ARHGAP45, ARHGAP9, ARHGDIB, ARHGEF2, ARHGEF3, ARHGEF37, ARL3, ARL4C, ARL6IP5, ARL6IP6, ARL8B, ARNT2, ARPC1B, ARPC2, ARPC3, ARPC4, ARPC5, ARPC5L, ARRB1, ARRDC2, ARRDC3, ASAH1, ASB7, ASGR1, ASH1L, ASXL2, ATAD2, ATAD2B, ATF1, ATF5, ATF6B, ATG16L2, ATG7, ATL2, ATOSB, ATP2A2, ATP5MG, ATP6V0A1, ATP6V0B, ATP6V0C, ATP6V1A, ATP6V1B2, ATP6V1E1, ATP6V1G1, ATP6V1H, ATRAID, ATXN3, AVL9, AZI2, B2M, B3GNT2, B4GALT5, BAG5, BAG6, BANF1, BAZ2A, BBC3, BBS2, BBX, BCL2, BCL2L11, BCL2L13, BCL3, BCL6, BCLAF1, BICD1, BICRAL, BID, BIN3, BIRC3, BLTP3B, BMP2K, BNIP2, BRCA1, BRD2, BRI3, BTG1, BTN2A1, BTRC, BUB3, BUD31, C10orf120, C11orf58, C14orf180, C15orf40, C16orf46, C1orf216, C1orf52, C22orf23, C2orf69, C5, C5AR1, C6orf120, C6orf62, C7orf33, C9orf72, CACHD1, CACUL1, CACYBP, CALM2, CALML5, CALR, CALY, CAMK1, CAMTA1, CAMTA2, CAND1, CANX, CAP1, CAPRIN1, CAPZA1, CAPZA2, CAPZB, CARD16, CARD19, CBX4, CCDC157, CCDC200, CCDC88A, CCN4, CCNG2, CCNH, CCNK, CCNL1, CCNL2, CCNT1, CCNT2, CCT3, CCT7, CCT8L2, CD14, CD300A, CD300E, CD44, CD53, CD58, CD63, CD68, CD74, CD83, CDADC1, CDC14A, CDC27, CDC34, CDC42SE1, CDC50A, CDK17, CDKN1A, CDKN1B, CDKN2C, CDT1, CELF2, CEP120, CEP170, CEP295, CERT1, CES2, CFAP184, CFAP36, CFAP418, CFLAR, CGAS, CHD4, CHMP1B, CHMP3, CHMP4B, CHP1, CHRNB1, CIAO2A, CIITA, CINP, CITED2, CKS2, CLCN6, CLEC7A, CLIC1, CLK1, CLPX, CLTC, CMC2, CMIP, CMTM3, CNBP, CNOT4, CNOT7, CNOT8, COASY, COG3, COG7, COL22A1, COL6A2, COP1, COPG1, COPS2, COPS3, COPS5, COPS8, COQ10B, CORO1A, CORO1B, CORO7, COX5A, CPEB4, CPT2, CRB2, CRCP, CREB1, CREB5, CREBL2, CRK, CRKL, CRTC2, CRYBG3, CRYL1, CSF1R, CSF2RB, CSF3R, CSK, CSNK1A1, CSNK1G1, CSNK1G2, CSPP1, CTC1, CTDNEP1, CTDSP2, CTSB, CTSD, CTSS, CTSZ, CTTNBP2NL, CTU1, CUTA, CWC15, CWF19L1, CWH43, CXCR4, CYB5B, CYB5D2, CYB5R3, CYB5R4, CYBC1, CYP51A1, CYRIA, CYTH4, CYTIP, DAAM1, DAB2IP, DAGLB, DAZAP2, DBF4, DCAF1, DCAF12, DCAF5, DCLK1, DCP1A, DCP2, DCTN5, DCTN6, DCUN1D4, DDIAS, DDX18, DDX24, DDX3X, DDX47, DDX5, DDX50, DDX60L, DEDD, DEDD2, DEFB115, DENND1C, DENND3, DEPDC1B, DGLUCY, DHTKD1, DHX15, DHX34, DIABLO, DIRAS2, DLAT, DLGAP1, DMAC1, DNAAF9, DNAJA1, DNAJB11, DNAJB12, DNAJB4, DNAJC10, DNAJC16, DNAJC17, DNAJC27, DOCK2, DOCK4, DOCK5, DOK1, DOK2, DOK3, DPP8, DPYSL2, DR1, DRAP1, DSCAM, DUSP1, DUSP10, DUSP23, DUSP6, DYNLRB1, DYRK1B, DYSF, EAF1, ECD, EDC3, EDEM3, EED, EEF1AKMT2, EEF1G, EEF2, EEPD1, EFCAB6, EFHD2, EFTUD2, EGR1, EHBP1, EHBP1L1, EHD1, EIF3E, EIF3J, EIF4A3, EIF4E, ELAVL3, ELF2, ELL, ELOB, ELOC, ELOVL1, ELP2, EMB, EMC4, EMC7, EMP3, EMSY, ENG, ENO1, ENTPD6, EPG5, ERAP1, ERBIN, ERC1, ERCC5, ERO1B, ERP44, ESPNL, ETF1, ETNK1, ETV3, ETV6, EVI2B, EVI5L, EXOSC8, EXOSC9, FAF2, FAHD1, FAM120A, FAM133B, FAM168A, FAM177A1, FAM184A, FAM228B, FAM53A, FANCF, FAR1, FBXL12, FBXO46, FBXW11, FBXW7, FCER1G, FCHSD2, FCMR, FCN1, FEM1B, FERMT3, FGD3, FGFR1OP2, FGR, FHIP1B, FHL3, FIS1, FKBP2, FKBP3, FLI1, FLOT1, FMNL1, FNDC3B, FNIP1, FNTB, FOS, FOXC1, FOXI2, FOXL1, FOXN2, FOXN3, FOXO3, FOXP1, FSAF1, FTH1, FTL, FUS, FXYD5, FYN, GABARAP, GABARAPL1, GABARAPL2, GABBR1, GADD45B, GANC, GAR1, GBF1, GCNT2, GGA1, GGNBP2, GGPS1, GHDC, GIMAP5, GIMAP6, GIT2, GLDC, GLIPR1, GLOD4, GLTP, GLUL, GMNN, GMPPB, GNA13, GNA15, GNAI2, GNGT2, GOLPH3, GOLT1B, GORAB, GPANK1, GPATCH2L, GPBP1, GPBP1L1, GPC1, GPR132, GPR35, GPRIN2, GPSM3, GPX1, GRB2, GRK2, GRM4, GSK3B, GSTO1, GSTZ1, GTF2F1, GTF2F2, GTF2H4, GTF3C2, GTPBP1, GUK1, H1-2, H2AC6, H3C4, H4C16, HADHB, HAVCR2, HBS1L, HDAC1, HERC5, HERPUD1, HEXB, HEXIM2, HHEX, HIGD2A, HINFP, HIPK3, HK2, HLA-C, HLA-DRA, HLA-E, HLA-F, HM13, HMBOX1, HMG20B, HMGB2, HMOX1, HNRNPA2B1, HNRNPD, HNRNPDL, HNRNPF, HNRNPH1, HNRNPH3, HNRNPK, HNRNPU, HP1BP3, HSDL1, HSP90AB1, HSPA14, HSPA4, HYPK, ICAM1, ICE1, ICE2, IDI1, IDS, IER2, IER3, IER5, IFFO1, IFI30, IFITM10, IFNAR1, IFNAR2, IFNGR2, IGHMBP2, IL10RA, IL1RN, ILK, ING2, ING4, INO80, INPP5D, INSIG1, INSR, INTS10, IPO7, IPO8, IPPK, IQSEC1, IRAG2, IRF2, IRF2BP2, IRGQ, ISG20L2, ISY1, ITGA1, ITGA4, ITGAV, ITGAX, ITGB2, ITPA, ITPKB, ITPRIP, JAGN1, JAKMIP1, JARID2, JMJD6, JTB, JUNB, KATNAL1, KATNIP, KCNAB2, KCNE3, KCNH2, KCNJ18, KCNJ2, KCNQ3, KCNT1, KCTD10, KCTD12, KDELR1, KDELR2, KDM1B, KDM2A, KDM4C, KDM5B, KDM6B, KGD4, KHDRBS1, KIAA0753, KIAA0930, KIAA1143, KIF1C, KIF5B, KIN, KISS1, KLF10, KLF2, KLF6, KLF7, KLHDC3, KLHL21, KLHL28, KLHL29, KMT2D, KMT2E, KPNA2, KRCC1, KTI12, KYAT1, LAIR1, LAMTOR3, LAMTOR4, LAPTM5, LAT2, LCA5, LCP1, LCP2, LDHA, LDLR, LEMD3, LETM2, LFNG, LGALS1, LGR6, LHFPL2, LILRB2, LIN7A, LIN7C, LMBRD1, LMNA, LMNB1, LNP1, LOC730098, LOXHD1, LPCAT2, LRCH1, LRCH4, LRP1, LRP10, LRRFIP1, LSM12, LSM3, LSP1, LTA4H, LTBR, LTN1, LUC7L2, LY75-CD302, LYZ, M6PR, MAG, MAMDC2, MAN2B1, MANBA, MAP2K3, MAP3K14, MAP4, MAPKAPK3, MAPRE2, MARCHF1, MARCKS, MARK2, MAT2A, MATR3, MAVS, MAX, MBD5, MCCC1, MCFD2, MCL1, MDM2, MDM4, MED10, MED15, MED17, MED18, MED20, MED24, MED28, MED30, MED7, MEF2C, MEF2D, MERTK, MESD, METTL16, METTL3, MFNG, MFSD12, MGAT1, MICU1, MIDN, MIEF1, MINDY2, MINK1, MKLN1, MKRN1, MLX, MLXIP, MNDA, MNT, MOB3A, MOB4, MON2, MORF4L1, MORN1, MPC1, MPEG1, MPHOSPH8, MPV17, MRPL49, MRPS27, MRPS34, MS4A7, MSH6, MSL2, MSRB1, MTA2, MTAP, MTBP, MTCH1, MTF1, MTHFD2, MTHFR, MTIF3, MUC6, MUTYH, MVD, MXD1, MXI1, MYADM, MYBBP1A, MYCBP2, MYD88, MYL12A, MYL6, MYNN, MYO15B, MYO1F, MYO9B, NAA11, NAA15, NAA16, NAA35, NAB2, NACA, NADK, NAGK, NASP, NBR1, NCBP3, NCEH1, NCF2, NCK1, NCKAP1L, NCOA3, NCOA7, NCSTN, NDE1, NDRG1, NDRG2, NDUFA11, NDUFA2, NDUFA9, NDUFAB1, NDUFB1, NDUFB8, NDUFS2, NDUFS6, NECAP1, NECAP2, NECTIN2, NF1, NFKB2, NFKBIA, NFKBIB, NFKBID, NFKBIE, NFKBIZ, NFX1, NHLRC2, NHP2, NINJ1, NIPBL, NIPSNAP3A, NLRC5, NLRP1, NLRP3, NME6, NOA1, NOC4L, NOL12, NOP10, NOP2, NOP58, NOTCH2, NOTCH2NLA, NPC2, NPM1, NPTN, NPY4R, NR4A2, NRROS, NSD3, NSUN4, NSUN6, NUAK2, NUB1, NUDC, NUDCD3, NUDT21, NUFIP2, NUMB, NUP155, NUP42, NUP50, NUP85, OAZ1, OAZ2, OCIAD1, OGA, OR11H12, OR4C46, ORAI3, ORC2, OSBPL11, OSBPL2, OSBPL9, OSER1, OSR1, OTOS, OVCA2, OXA1L, PA2G4, PACC1, PACRG, PAICS, PAN3, PANK2, PAPOLA, PAPOLG, PARL, PARP11, PARVG, PBX2, PCBP1, PCBP3, PCED1A, PCF11, PCIF1, PCM1, PCMTD1, PCNP, PCP4, PCYT1A, PDCD4, PDE6D, PDE9A, PDK4, PDRG1, PDXK, PDZD8, PER1, PEX11B, PEX13, PEX16, PEX26, PFKM, PFN1, PGLS, PGM2, PHAF1, PHC3, PHF11, PHF12, PHF23, PHYKPL, PIAS1, PIAS4, PICALM, PID1, PIK3AP1, PIK3R1, PIK3R5, PILRA, PIP4K2B, PIP4K2C, PIP4P2, PIP5K1A, PJA2, PKM, PKP4, PLA2G7, PLAUR, PLEC, PLEKHB2, PLEKHO1, PLEKHO2, PLK3, PLK4, PLPBP, PLSCR1, PLXDC2, PLXNB2, PMF1-BGLAP, PML, PNN, POLD4, POLR1D, POLR2H, POMP, POP4, POTEA, PPARD, PPIA, PPIF, PPIL3, PPIL4, PPM1B, PPM1D, PPM1F, PPM1G, PPP1CA, PPP1CB, PPP1R10, PPP1R11, PPP1R12A, PPP1R12B, PPP1R14C, PPP1R15A, PPP1R15B, PPP1R18, PPP1R3E, PPP1R9B, PPP2R1A, PPP6R2, PRDM1, PRDM8, PRDX1, PREX1, PRKACA, PRKAR1A, PRKCD, PRKD2, PRMT2IP, PROSER3, PRPF18, PRPF38A, PRPF38B, PRPF8, PRR12, PRR13, PRR23E, PSAP, PSMB10, PSMB3, PSMC6, PSMD3, PSME1, PSME4, PSMG1, PSTPIP1, PTAFR, PTBP2, PTCH1, PTDSS1, PTGER4, PTGES3, PTK2B, PTMA, PTP4A1, PTP4A2, PTPA, PTPN1, PTPN12, PTPN6, PTPRE, PUS1, PXDN, QTRT2, RAB10, RAB18, RAB21, RAB31, RAB33B, RAB37, RAB3GAP2, RAB5A, RAB5B, RAB6A, RAB8B, RABGEF1, RAC1, RAC2, RACK1, RAD50, RAD51D, RAP2B, RAPGEF1, RARA, RARS1, RASA1, RASA3, RASGEF1B, RASGRF1, RASSF1, RASSF3, RBBP6, RBFOX1, RBM19, RBM23, RBM25, RBM4, RBM7, RBSN, RCC1, RECQL5, REEP4, REL, RELCH, RELL2, RELT, REPIN1, RERE, RFK, RFXANK, RGL2, RGS19, RHOG, RHOQ, RIC8A, RILPL2, RIN2, RIN3, RIOK3, RIPOR1, RMDN3, RNASEK, RNF10, RNF114, RNF115, RNF121, RNF125, RNF13, RNF145, RNF146, RNF168, RNF181, RNF19B, RNF26, RNF34, RNF41, RNF44, RNF6, RNH1, ROCK1, ROR2, RPF2, RPL15, RPL24, RPL26, RPL27, RPL27A, RPL30, RPL31, RPL34, RPL36, RPL37A, RPL38, RPL41, RPL5, RPL7A, RPL7L1, RPL9, RPN1, RPN2, RPS12, RPS14, RPS15A, RPS19BP1, RPS21, RPS27L, RPS28, RPS29, RPS6KA1, RPTOR, RREB1, RRP1, RRP12, RSBN1, RSBN1L, RSF1, RSRP1, RTF1, RTN3, RTN4, RTP5, RUNX1, RUNX2, RUNX3, RWDD2B, RYBP, S100A11, S100A13, S100A6, SAFB, SAMHD1, SAMSN1, SAMTOR, SAP18, SAP30, SARAF, SARNP, SCAF11, SCO1, SDC1, SDCBP, SDHD, SEC11A, SEC22C, SEC23B, SEC31A, SEC61B, SECISBP2, SECISBP2L, SEMA6B, SENP5, SEPTIN2, SEPTIN9, SERAC1, SERF2, SERINC5, SERP1, SERPINB8, SERPINB9, SERTAD1, SERTAD2, SETD5, SETX, SF3B1, SF3B5, SFSWAP, SFT2D1, SFXN3, SGK1, SH2B3, SH2D4B, SH3BGRL3, SH3BP1, SH3BP2, SH3BP5L, SH3TC1, SHC1, SHISAL1, SIGLEC9, SIPA1, SIRAL1, SIRPA, SKA2, SKA3, SKAP2, SKP1, SLA, SLC11A2, SLC15A3, SLC15A4, SLC16A3, SLC22A12, SLC22A4, SLC25A12, SLC25A17, SLC25A19, SLC25A24, SLC25A3, SLC2A3, SLC30A1, SLC30A7, SLC35B4, SLC35C1, SLC38A2, SLC3A2, SLC43A3, SLC6A6, SLC71A1, SLC7A10, SLC9A3, SLC9D1, SLF2, SMAD7, SMAP2, SMARCA2, SMARCA5, SMC4, SMC5, SMG7, SMG8, SMIM12, SMIM7, SMOC2, SNRNP48, SNRNP70, SNRPA1, SNRPD2, SNRPG, SNX1, SNX16, SNX17, SNX2, SNX6, SOCS3, SON, SP1, SP3, SPAG4, SPAG9, SPATA1, SPATA2, SPCS2, SPEN, SPG21, SPI1, SPICE1, SPIN4, SPMIP1, SPNS1, SPOP, SPRING1, SPRY3, SPTLC1, SQOR, SQSTM1, SRBD1, SRGN, SRRM1, SRRT, SRSF1, SRSF3, SS18, SSH2, SSU72, ST18, ST3GAL1, ST6GAL1, ST8SIA4, STAM, STAT2, STAT6, STK10, STK38, STK4, STRAP, STRIP1, STT3A, STX12, STX4, STXBP3, SUB1, SUCLG1, SULT1A1, SUMO1, SUPT16H, SUPT3H, SUPT4H1, SUPT5H, SV2B, SWAP70, SWT1, SYK, SYNCRIP, SYT2, SYVN1, TACC1, TAFA5, TAGAP, TAGLN2, TANK, TAOK2, TAP1, TAPBP, TAS2R40, TATDN1, TATDN3, TAX1BP1, TBC1D14, TBC1D2, TBC1D22A, TBC1D5, TCERG1, TCIRG1, TCOF1, TCP11L1, TCP11L2, TDP2, TDRD7, TENT2, TENT5A, TEP1, TERF2IP, TET2, TEX264, TFF3, TFIP11, TFPT, TFRC, TGDS, TGFB1, TGIF1, TGS1, THADA, THAP2, THBS2, THEMIS2, THNSL1, THOC6, THRAP3, TIA1, TICAM1, TIMM17A, TIMM21, TIMM9, TIMMDC1, TIPARP, TJAP1, TKT, TLE3, TLR10, TLR2, TLR4, TM9SF2, TM9SF4, TMBIM6, TMED5, TMEM116, TMEM131, TMEM131L, TMEM132D, TMEM167B, TMEM175, TMEM192, TMEM214, TMEM33, TMEM41A, TMEM43, TMEM50A, TMEM59, TMEM69, TMEM87B, TMEM91, TMPPE, TMSB10, TMTC2, TMX1, TMX3, TNF, TNFAIP8, TNFRSF10A, TNFRSF14, TNFRSF19, TNFRSF1A, TNKS, TNPO3, TNRC18, TOB2, TOM1, TOMM6, TOR1AIP1, TOR1AIP2, TP53INP2, TP53RK, TPD52L2, TPM3, TPM4, TPO, TPP1, TPTE, TRA2A, TRA2B, TRAF3, TRAFD1, TRAPPC3, TRAPPC4, TRAPPC6B, TRERF1, TRIB1, TRIM21, TRIM25, TRIM26, TRIM27, TRIM33, TRIM4, TRIM49B, TRIOBP, TRMT44, TRPV2, TSC22D4, TSFM, TSG101, TSLIG3A, TTC32, TTC9C, TTYH3, TUBA1A, TUBB4A, TUBGCP3, TWIST2, TXN2, TXNIP, TXNRD1, TYROBP, TYW2, UBA2, UBAC1, UBAP2, UBAP2L, UBE2B, UBE2D3, UBE2E2, UBE2K, UBE2QL1, UBE2W, UBE4B, UBIAD1, UBL3, UBL5, UBR1, UBR2, UCN3, UCP2, UEVLD, UGP2, UIMC1, UNC45B, UPF2, UPP1, UQCC3, UQCR10, UQCRC1, UQCRC2, UQCRH, URI1, USP32, USP35, USPL1, UTP3, UTP6, VAMP4, VAV1, VCP, VEGFA, VPS13B, VPS18, VPS26C, VPS35, VPS41, VPS52, VSIR, WAPL, WASF2, WASHC5, WBP1L, WDFY1, WDFY2, WDR1, WDR20, WDR37, WDR43, WDR47, WDR59, WDR74, WDR77, WIPF1, WNT7B, WSB2, XAB2, XPO1, XRCC5, XRN2, YME1L1, YTHDC1, YWHAE, YWHAG, YY1, YY1AP1, ZBTB38, ZBTB40, ZBTB43, ZBTB48, ZBTB6, ZBTB7A, ZBTB7B, ZC3H12A, ZC3H15, ZC3H4, ZC3H7A, ZC3HAV1, ZCCHC10, ZCCHC8, ZDHHC14, ZDHHC6, ZFAND5, ZFP36, ZFP36L1, ZFP36L2, ZFYVE27, ZIC3, ZMAT5, ZMPSTE24, ZNF100, ZNF146, ZNF184, ZNF2, ZNF202, ZNF224, ZNF250, ZNF267, ZNF281, ZNF287, ZNF33A, ZNF33B, ZNF384, ZNF385A, ZNF394, ZNF398, ZNF429, ZNF44, ZNF470, ZNF512, ZNF516, ZNF529, ZNF536, ZNF552, ZNF568, ZNF586, ZNF587, ZNF592, ZNF613, ZNF627, ZNF646, ZNF687, ZNF691, ZNF71, ZNF716, ZNF76, ZNF77, ZNF786, ZNF789, ZNF830, ZNF836, ZNF846, ZNF92, ZRANB3, ZSWIM4, ZSWIM6, ZUP1, ZXDA, ZYG11B
Column: 41467_2019_9970_MOESM16_ESM.xls-intersect_CFMS_6h_H3K4me3_annot-Nearest_Ensembl
Caption: peaks colocalizing with H3K4me3 after 6 h of CSF-1 exposure was 90% (Supplementary Data **13**)  Supplementary Data 13

Genes (1623): AAMP, AASDHPPT, ABCA5, ABCF3, ABHD11, ABHD16B, ABHD17B, ABI1, ABT1, ACAP2, ACBD5, ACER3, ACKR3, ACLY, ACSS2, ACTA2, ACTL7B, ACTN4, ACTR1A, ACTR2, ACTR3, ACTR3B, ACVR2A, ADAM17, ADAR, ADGRE2, ADGRE5, ADIG, ADIPOR2, ADSS2, AEBP2, AFF1, AFG1L, AFG2B, AFTPH, AGBL2, AGO3, AGPAT1, AGTRAP, AHNAK, AHSA1, AIDA, AIMP1, AKAP10, AKAP8L, AKNA, ALCAM, ALDH16A1, ALDH9A1, ALDOA, ALG10, ALG10B, ALKBH7, ALOX5, ALS2, AMD1, ANAPC7, ANKHD1-EIF4EBP3, ANKRD17, ANKRD30BL, ANP32A, ANPEP, ANTXR2, ANXA1, ANXA2, AP2B1, AP2S1, AP3B1, AP3M1, AP5M1, APAF1, APC, APH1A, APLP2, APMAP, APOBR, APTX, ARAP1, ARF1, ARF3, ARF4, ARFGEF2, ARHGAP1, ARHGAP30, ARHGAP45, ARHGAP9, ARHGDIB, ARHGEF2, ARHGEF3, ARHGEF37, ARL3, ARL4C, ARL6IP5, ARL6IP6, ARL8B, ARNT2, ARPC1B, ARPC2, ARPC3, ARPC4, ARPC5, ARPC5L, ARRB1, ARRDC2, ARRDC3, ASAH1, ASB7, ASGR1, ASH1L, ASXL2, ATAD2, ATAD2B, ATF1, ATF5, ATF6B, ATG16L2, ATG7, ATL2, ATOSB, ATP2A2, ATP5MG, ATP6V0A1, ATP6V0B, ATP6V0C, ATP6V1A, ATP6V1B2, ATP6V1E1, ATP6V1G1, ATP6V1H, ATRAID, ATXN3, AVL9, AZI2, B2M, B3GNT2, B4GALT5, BAG5, BAG6, BAGE, BANF1, BAZ2A, BBC3, BBS2, BBX, BCL2, BCL2L11, BCL2L13, BCL3, BCL6, BCLAF1, BICD1, BICRAL, BID, BIN3, BIRC3, BLTP3B, BMP2K, BNIP2, BRCA1, BRD2, BRI3, BTG1, BTN2A1, BTRC, BUB3, BUD31, C10orf120, C11orf58, C14orf180, C15orf40, C16orf46, C16orf82, C1orf216, C1orf52, C22orf23, C2orf69, C5, C5AR1, C6orf120, C6orf62, C7orf33, C9orf72, CACHD1, CACUL1, CACYBP, CALM2, CALML5, CALR, CALY, CAMK1, CAMTA1, CAMTA2, CAND1, CANX, CAP1, CAPRIN1, CAPZA1, CAPZA2, CAPZB, CARD16, CARD19, CBX4, CCDC157, CCDC200, CCDC88A, CCN4, CCNG2, CCNH, CCNK, CCNL1, CCNL2, CCNT1, CCNT2, CCT3, CCT7, CCT8L2, CD14, CD300A, CD300E, CD44, CD53, CD58, CD63, CD68, CD74, CD83, CDADC1, CDC14A, CDC27, CDC34, CDC42SE1, CDC50A, CDK17, CDKN1A, CDKN1B, CDKN2C, CDT1, CELF2, CEP120, CEP170, CEP295, CERT1, CES2, CFAP184, CFAP36, CFAP418, CFLAR, CGAS, CHD4, CHMP1B, CHMP3, CHMP4B, CHN2, CHP1, CHRNB1, CIAO2A, CIITA, CINP, CITED2, CKS2, CLCN6, CLEC7A, CLIC1, CLK1, CLPX, CLTC, CMC2, CMIP, CMTM3, CNBP, CNOT4, CNOT7, CNOT8, COASY, COG3, COG7, COG8, COL22A1, COL6A2, COP1, COPG1, COPS2, COPS3, COPS5, COPS8, COQ10B, CORO1A, CORO1B, CORO7, COX5A, CPEB4, CPT2, CRB2, CRCP, CREB1, CREB5, CREBL2, CRK, CRKL, CRTC2, CRYBG3, CRYL1, CSF1R, CSF2RB, CSF3R, CSK, CSNK1A1, CSNK1G1, CSNK1G2, CSPP1, CTC1, CTDNEP1, CTDSP2, CTSB, CTSD, CTSS, CTSZ, CTTNBP2NL, CTU1, CUTA, CWC15, CWF19L1, CWH43, CXCR4, CYB5B, CYB5D2, CYB5R3, CYB5R4, CYBC1, CYP51A1, CYRIA, CYTH4, CYTIP, DAAM1, DAB2IP, DAGLB, DAZAP2, DBF4, DCAF1, DCAF12, DCAF5, DCLK1, DCP1A, DCP2, DCTN5, DCTN6, DCUN1D4, DDIAS, DDX18, DDX24, DDX3X, DDX47, DDX5, DDX50, DDX60L, DEDD, DEDD2, DEFB115, DENND1C, DENND3, DEPDC1B, DGLUCY, DHTKD1, DHX15, DHX34, DIABLO, DIRAS2, DLAT, DLGAP1, DMAC1, DNAAF9, DNAJA1, DNAJB11, DNAJB12, DNAJB4, DNAJC10, DNAJC16, DNAJC17, DNAJC27, DOCK2, DOCK4, DOCK5, DOK1, DOK2, DOK3, DPP8, DPYSL2, DR1, DRAP1, DSCAM, DUSP1, DUSP10, DUSP23, DUSP6, DYNLRB1, DYRK1B, DYSF, EAF1, ECD, EDC3, EDEM3, EED, EEF1AKMT2, EEF1G, EEF2, EEPD1, EFCAB6, EFHD2, EFTUD2, EGR1, EHBP1, EHBP1L1, EHD1, EIF3E, EIF3J, EIF4A3, EIF4E, ELAVL3, ELF2, ELL, ELOB, ELOC, ELOVL1, ELP2, EMB, EMC4, EMC7, EMP3, EMSY, ENG, ENO1, ENTPD6, EPG5, ERAP1, ERBIN, ERC1, ERCC5, ERO1B, ERP44, ESPNL, ETF1, ETNK1, ETV3, ETV6, EVI2B, EVI5L, EXOSC8, EXOSC9, FAF2, FAHD1, FAM120A, FAM133B, FAM168A, FAM177A1, FAM184A, FAM228B, FAM53A, FANCF, FAR1, FBXL12, FBXO46, FBXW11, FBXW7, FCER1G, FCHSD2, FCMR, FCN1, FEM1B, FERMT3, FGD3, FGFR1OP2, FGR, FHIP1B, FHL3, FIS1, FKBP2, FKBP3, FLI1, FLOT1, FMNL1, FNDC3B, FNIP1, FNTB, FOS, FOXC1, FOXI2, FOXL1, FOXN2, FOXN3, FOXO3, FOXP1, FSAF1, FTH1, FTL, FUS, FXYD5, FYN, GABARAP, GABARAPL1, GABARAPL2, GABBR1, GADD45B, GANC, GAR1, GBF1, GCNT2, GGA1, GGNBP2, GGPS1, GHDC, GIMAP5, GIMAP6, GIT2, GLDC, GLIPR1, GLOD4, GLTP, GLUL, GMNN, GMPPB, GNA13, GNA15, GNAI2, GNGT2, GOLPH3, GOLT1B, GORAB, GPANK1, GPATCH2L, GPBP1, GPBP1L1, GPC1, GPR132, GPR35, GPRIN2, GPSM3, GPX1, GRB2, GRK2, GRM4, GSK3B, GSTO1, GSTZ1, GTF2F1, GTF2F2, GTF2H4, GTF3C2, GTPBP1, GUK1, H1-2, H2AC6, H3C4, H4C16, HADHB, HAVCR2, HBS1L, HDAC1, HERC5, HERPUD1, HEXB, HEXIM2, HHEX, HIGD2A, HINFP, HIPK3, HK2, HLA-C, HLA-DRA, HLA-E, HLA-F, HM13, HMBOX1, HMG20B, HMGB2, HMOX1, HNRNPA2B1, HNRNPD, HNRNPDL, HNRNPF, HNRNPH1, HNRNPH3, HNRNPK, HNRNPU, HP1BP3, HSDL1, HSP90AB1, HSPA14, HSPA4, HYPK, ICAM1, ICE1, ICE2, IDI1, IDS, IER2, IER3, IER5, IFFO1, IFI30, IFITM10, IFNAR1, IFNAR2, IFNGR2, IGHMBP2, IL10RA, IL1RN, ILK, ING2, ING4, INO80, INPP5D, INSIG1, INSR, INTS10, IPO7, IPO8, IPPK, IQSEC1, IRAG2, IRF2, IRF2BP2, IRGQ, ISG20L2, ISY1, ITGA1, ITGA4, ITGAV, ITGAX, ITGB2, ITPA, ITPKB, ITPRIP, JAGN1, JAKMIP1, JARID2, JMJD6, JTB, JUNB, KATNAL1, KATNIP, KCNAB2, KCNE3, KCNH2, KCNJ18, KCNJ2, KCNQ3, KCNT1, KCTD10, KCTD12, KDELR1, KDELR2, KDM1B, KDM2A, KDM4C, KDM5B, KDM6B, KGD4, KHDRBS1, KIAA0753, KIAA0930, KIAA1143, KIF1C, KIF5B, KIN, KISS1, KLF10, KLF2, KLF6, KLF7, KLHDC3, KLHL21, KLHL28, KLHL29, KMT2D, KMT2E, KPNA2, KRCC1, KTI12, KYAT1, LAIR1, LAMTOR3, LAMTOR4, LAPTM5, LAT2, LCA5, LCP1, LCP2, LDHA, LDLR, LEMD3, LETM2, LFNG, LGALS1, LGR6, LHFPL2, LILRB2, LIN7A, LIN7C, LMBRD1, LMNA, LMNB1, LNP1, LOC730098, LOXHD1, LPCAT2, LRCH1, LRCH4, LRP1, LRP10, LRRFIP1, LSM12, LSM3, LSP1, LTA4H, LTBR, LTN1, LUC7L2, LY75-CD302, LYZ, M6PR, MAG, MAMDC2, MAN2B1, MANBA, MAP2K3, MAP3K14, MAP4, MAPKAPK3, MAPRE2, MARCHF1, MARCKS, MARK2, MAT2A, MATR3, MAVS, MAX, MBD5, MCCC1, MCFD2, MCL1, MDM2, MDM4, MED10, MED15, MED17, MED18, MED20, MED24, MED28, MED30, MED7, MEF2C, MEF2D, MERTK, MESD, METTL16, METTL3, MFNG, MFSD12, MGAT1, MICU1, MIDN, MIEF1, MINDY2, MINK1, MKLN1, MKRN1, MLX, MLXIP, MNDA, MNT, MOB3A, MOB4, MON2, MORF4L1, MORN1, MPC1, MPEG1, MPHOSPH8, MPV17, MRPL49, MRPS27, MRPS34, MS4A7, MSH6, MSL2, MSRB1, MTA2, MTAP, MTBP, MTCH1, MTF1, MTHFD2, MTHFR, MTIF3, MUC6, MUTYH, MVD, MXD1, MXI1, MYADM, MYBBP1A, MYCBP2, MYD88, MYL12A, MYL6, MYNN, MYO15B, MYO1F, MYO9B, NAA11, NAA15, NAA16, NAA35, NAB2, NACA, NADK, NAGK, NASP, NBR1, NCBP3, NCEH1, NCF2, NCK1, NCKAP1L, NCOA3, NCOA7, NCSTN, NDE1, NDRG1, NDRG2, NDUFA11, NDUFA2, NDUFA9, NDUFAB1, NDUFB1, NDUFB8, NDUFS2, NDUFS6, NECAP1, NECAP2, NECTIN2, NF1, NFKB2, NFKBIA, NFKBIB, NFKBID, NFKBIE, NFKBIZ, NFX1, NHLRC2, NHP2, NINJ1, NIPBL, NIPSNAP3A, NLRC5, NLRP1, NLRP3, NME6, NOA1, NOC4L, NOL12, NOP10, NOP2, NOP58, NOTCH2, NPC2, NPM1, NPTN, NPY4R, NR4A2, NRROS, NSD3, NSUN4, NSUN6, NUAK2, NUB1, NUDC, NUDCD3, NUDT21, NUFIP2, NUMB, NUP155, NUP42, NUP50, NUP85, OAZ1, OAZ2, OCIAD1, OGA, OR11H12, OR4C46, ORAI3, ORC2, OSBPL11, OSBPL2, OSBPL9, OSER1, OSR1, OTOS, OVCA2, OXA1L, PA2G4, PACC1, PACRG, PAICS, PAN3, PANK2, PAPOLA, PAPOLG, PARL, PARP11, PARVG, PBX2, PCBP1, PCBP3, PCED1A, PCF11, PCIF1, PCM1, PCMTD1, PCNP, PCP4, PCYT1A, PDCD4, PDE6D, PDE9A, PDK4, PDRG1, PDXK, PDZD8, PER1, PEX11B, PEX13, PEX16, PEX26, PFKM, PFN1, PGLS, PGM2, PHAF1, PHC3, PHF11, PHF12, PHF23, PHYKPL, PIAS1, PIAS4, PICALM, PID1, PIK3AP1, PIK3R1, PIK3R5, PILRA, PIP4K2B, PIP4K2C, PIP4P2, PIP5K1A, PJA2, PKM, PKP4, PLA2G7, PLAUR, PLEC, PLEKHB2, PLEKHO1, PLEKHO2, PLK3, PLK4, PLPBP, PLSCR1, PLXDC2, PLXNB2, PMF1-BGLAP, PML, PNN, POLD4, POLR1D, POLR2H, POMP, POP4, POTEA, PPARD, PPIA, PPIF, PPIL3, PPIL4, PPM1B, PPM1D, PPM1F, PPM1G, PPP1CA, PPP1CB, PPP1R10, PPP1R11, PPP1R12A, PPP1R12B, PPP1R14C, PPP1R15A, PPP1R15B, PPP1R18, PPP1R3E, PPP1R9B, PPP2R1A, PPP6R2, PRDM1, PRDM8, PRDX1, PREX1, PRKACA, PRKAR1A, PRKCD, PRKD2, PRMT2IP, PROSER3, PRPF18, PRPF38A, PRPF38B, PRPF8, PRR12, PRR13, PRR23E, PSAP, PSMB10, PSMB3, PSMC6, PSMD3, PSME1, PSME4, PSMG1, PSTPIP1, PTAFR, PTBP2, PTCH1, PTDSS1, PTGER4, PTGES3, PTK2B, PTMA, PTP4A1, PTP4A2, PTPA, PTPN1, PTPN12, PTPN6, PTPRE, PUS1, PXDN, QTRT2, RAB10, RAB18, RAB21, RAB31, RAB33B, RAB37, RAB3GAP2, RAB5A, RAB5B, RAB6A, RAB8B, RABGEF1, RAC1, RAC2, RACK1, RAD50, RAD51D, RAP2B, RAPGEF1, RARA, RARS1, RASA1, RASA3, RASGEF1B, RASGRF1, RASSF1, RASSF3, RBBP6, RBFOX1, RBM19, RBM23, RBM25, RBM4, RBM7, RBSN, RCC1, RECQL5, REEP4, REL, RELCH, RELL2, RELT, REPIN1, RERE, RFK, RFXANK, RGL2, RGS19, RHOG, RHOQ, RIC8A, RILPL2, RIN2, RIN3, RIOK3, RIPOR1, RMDN3, RNASEK, RNF10, RNF114, RNF115, RNF121, RNF125, RNF13, RNF145, RNF146, RNF168, RNF181, RNF19B, RNF26, RNF34, RNF41, RNF44, RNF6, RNH1, ROCK1, ROR2, RPF2, RPL15, RPL24, RPL26, RPL27, RPL27A, RPL30, RPL31, RPL34, RPL36, RPL37A, RPL38, RPL41, RPL5, RPL7A, RPL7L1, RPL9, RPN1, RPN2, RPS12, RPS14, RPS15A, RPS19BP1, RPS21, RPS27L, RPS28, RPS29, RPS6KA1, RPTOR, RREB1, RRP1, RRP12, RSBN1, RSBN1L, RSF1, RSRP1, RTF1, RTN3, RTN4, RTP5, RUNX1, RUNX2, RUNX3, RWDD2B, RYBP, S100A11, S100A13, S100A6, S1PR3, SAFB, SAMHD1, SAMSN1, SAMTOR, SAP18, SAP30, SARAF, SARNP, SCAF11, SCO1, SDC1, SDCBP, SDHD, SEC11A, SEC22C, SEC23B, SEC31A, SEC61B, SECISBP2, SECISBP2L, SEMA6B, SENP5, SERAC1, SERF2, SERINC5, SERP1, SERPINB8, SERPINB9, SERTAD1, SERTAD2, SETD5, SETX, SF3B1, SF3B5, SFSWAP, SFT2D1, SFXN3, SGK1, SH2B3, SH2D4B, SH3BGRL3, SH3BP1, SH3BP2, SH3BP5L, SH3TC1, SHC1, SHISAL1, SIGLEC9, SIPA1, SIRAL1, SIRPA, SKA2, SKA3, SKAP2, SKP1, SLA, SLC11A2, SLC15A3, SLC15A4, SLC16A3, SLC22A12, SLC22A4, SLC25A12, SLC25A17, SLC25A19, SLC25A24, SLC25A3, SLC2A3, SLC30A1, SLC30A7, SLC35B4, SLC35C1, SLC38A2, SLC3A2, SLC43A3, SLC6A6, SLC71A1, SLC7A10, SLC9A3, SLC9D1, SLF2, SMAD7, SMAP2, SMARCA2, SMARCA5, SMC4, SMC5, SMG7, SMG8, SMIM12, SMIM7, SMOC2, SNRNP48, SNRNP70, SNRPA1, SNRPD2, SNRPG, SNX1, SNX16, SNX17, SNX2, SNX6, SOCS3, SON, SP1, SP3, SPAG4, SPAG9, SPATA1, SPATA2, SPCS2, SPEN, SPG21, SPI1, SPICE1, SPIN4, SPNS1, SPOP, SPRING1, SPRY3, SPTLC1, SQOR, SQSTM1, SRBD1, SRGN, SRRM1, SRRT, SRSF1, SRSF3, SS18, SSH2, SSU72, ST18, ST3GAL1, ST6GAL1, ST8SIA4, STAM, STAT2, STAT6, STK10, STK38, STK4, STRAP, STRIP1, STT3A, STX12, STX4, STXBP3, SUB1, SUCLG1, SULT1A1, SUMO1, SUPT16H, SUPT3H, SUPT4H1, SUPT5H, SV2B, SWAP70, SWT1, SYK, SYNCRIP, SYT2, SYVN1, TACC1, TAFA5, TAGAP, TAGLN2, TANK, TAOK2, TAP1, TAPBP, TAS2R40, TATDN1, TATDN3, TAX1BP1, TBC1D14, TBC1D2, TBC1D22A, TBC1D5, TCERG1, TCIRG1, TCOF1, TCP11L1, TCP11L2, TDP2, TDRD7, TENT2, TENT5A, TEP1, TERF2IP, TET2, TEX264, TFF3, TFIP11, TFPT, TFRC, TGDS, TGFB1, TGIF1, TGS1, THADA, THAP2, THBS2, THEMIS2, THNSL1, THOC6, THRAP3, TIA1, TICAM1, TIMM17A, TIMM21, TIMM9, TIMMDC1, TIPARP, TJAP1, TKT, TLE3, TLR10, TLR2, TLR4, TM9SF2, TM9SF4, TMBIM6, TMED5, TMEM116, TMEM131, TMEM131L, TMEM132D, TMEM167B, TMEM175, TMEM192, TMEM214, TMEM33, TMEM41A, TMEM43, TMEM50A, TMEM59, TMEM69, TMEM87B, TMEM91, TMPPE, TMSB10, TMTC2, TMX1, TMX3, TNF, TNFAIP8, TNFAIP8L2-SCNM1, TNFRSF10A, TNFRSF14, TNFRSF19, TNFRSF1A, TNKS, TNPO3, TNRC18, TOB2, TOM1, TOMM6, TOR1AIP1, TOR1AIP2, TP53INP2, TP53RK, TPD52L2, TPM3, TPM4, TPO, TPP1, TPTE, TRA2A, TRA2B, TRAF3, TRAFD1, TRAPPC3, TRAPPC4, TRAPPC6B, TRERF1, TRIB1, TRIM21, TRIM25, TRIM26, TRIM27, TRIM33, TRIM4, TRIM49B, TRIOBP, TRMT44, TRPV2, TSC22D4, TSFM, TSG101, TSLIG3A, TTC32, TTC9C, TTYH3, TUBA1A, TUBB4A, TUBGCP3, TWIST2, TXN2, TXNIP, TXNRD1, TYROBP, TYW2, UBA2, UBAC1, UBAP2, UBAP2L, UBE2B, UBE2D3, UBE2E2, UBE2K, UBE2QL1, UBE2W, UBE4B, UBIAD1, UBL3, UBL5, UBR1, UBR2, UCN3, UCP2, UEVLD, UGP2, UIMC1, UNC45B, UPF2, UPP1, UQCC3, UQCR10, UQCRC1, UQCRC2, UQCRH, URI1, USP32, USP35, USPL1, UTP3, UTP6, VAMP4, VAV1, VCP, VEGFA, VPS13B, VPS18, VPS26C, VPS35, VPS41, VPS52, VSIR, WAPL, WASF2, WASHC5, WBP1L, WDFY1, WDFY2, WDR1, WDR20, WDR37, WDR43, WDR47, WDR59, WDR74, WDR77, WIPF1, WNT7B, WSB2, XAB2, XPO1, XRCC5, XRN2, YME1L1, YTHDC1, YWHAE, YWHAG, YY1, YY1AP1, ZBTB38, ZBTB40, ZBTB43, ZBTB48, ZBTB6, ZBTB7A, ZBTB7B, ZC3H12A, ZC3H15, ZC3H4, ZC3H7A, ZC3HAV1, ZCCHC10, ZCCHC8, ZDHHC14, ZDHHC6, ZFAND5, ZFP36, ZFP36L1, ZFP36L2, ZFYVE27, ZIC3, ZMAT5, ZMPSTE24, ZNF100, ZNF146, ZNF184, ZNF2, ZNF202, ZNF224, ZNF250, ZNF267, ZNF281, ZNF287, ZNF33A, ZNF33B, ZNF384, ZNF385A, ZNF394, ZNF398, ZNF429, ZNF44, ZNF470, ZNF512, ZNF516, ZNF529, ZNF536, ZNF552, ZNF568, ZNF586, ZNF587, ZNF592, ZNF613, ZNF627, ZNF646, ZNF687, ZNF691, ZNF71, ZNF716, ZNF76, ZNF77, ZNF786, ZNF789, ZNF830, ZNF836, ZNF92, ZRANB3, ZSWIM4, ZSWIM6, ZUP1, ZXDA, ZYG11B
Column: 41467_2019_9970_MOESM16_ESM.xls-intersect_CFMS_6h_H3K4me3_annot-Gene_Name
Caption: peaks colocalizing with H3K4me3 after 6 h of CSF-1 exposure was 90% (Supplementary Data **13**)  Supplementary Data 13

Paper: PMC6486619 (part 4 of 8)
